Source: Rummagene, which extracts columns of genes from supplementary tables. Genes are given as human symbols even where the study used another organism, and not in the table's order.

Genes (5): MMP2 GAPDH COL3A1 POSTN FN1
Column: 13287_2025_Article_4552.nxml-Table_1-Species

Paper: PMC12326654
